Gene lists read by software from the paper's tables and supplementary files (Rummagene). Names were converted to human gene symbols, whatever the organism studied; row order is not kept.

Genes (8): YIPF1, SLCO1B3, DIO1, DGKB, ZNF462, HNF1A, LHX3, AADAT
Column: life-15-01303.nxml-Table_1-Gene

Paper: PMC12387972
